Paper: PMC12403584 (part 9 of 9)
Gene lists read by software from the paper's tables and supplementary files (Rummagene). Names were converted to human gene symbols, whatever the organism studied; row order is not kept.

Column: 12915_2025_2390_MOESM31_ESM.xlsx-Aged_vs_Young-Unnamed_2
Genes (754): TRERF1, PIP4K2A, SH3PXD2B, NBL1, GFPT2, IL6ST, ABCC9, EIF2B3, CREB3L2, MAPK1, FRMD6, MTHFD1L, MEGF6, ZEB1, TXNDC5, HUWE1, DLGAP4, SIPA1L3, SIGIRR, CCPG1, RCN1, CORO1B, VEZF1, LTBP2, ABCC1, PRG4, FEZ1, CAVIN1, PHF21A, EIF4G1, BCAS3, ACKR3, UGDH, CDV3, ANKRD12, SPECC1, GALNT16, LEPROT, KLF7, SREBF1, CHST11, VAMP5, ZDHHC2, EYA2, CHL1, CAV1, MAPKAP1, SLC41A2, PIK3IP1, CCND1, THOC2, SRSF9, SWAP70, LRP1, CADPS2, ADAMTS17, ADAM9, SESN3, SEC23A, BMPR1A, GJA1, DAAM1, NR3C1, PPL, S100A13, NOVA1, SQOR, CCDC107, NCOA7, YWHAH, RAPGEF1, CACNA1C, RNF145, ALCAM, FHOD3, RFLNB, LSM10, CMTM4, ADCY2, MT-ND1, TNFRSF12A, PTGER3, PCSK6, JAG1, SEMA5A, PLCL2, MT-ND4, FNIP2, CADM2, ITGB1BP1, EFEMP1, APOD, DOCK9, DOCK4, ECHS1, PLSCR4, CLTB, PDE7A, PCDH9, SORBS1, DOCK7, SCARA5, ARHGAP24, PSD3, RUNX2, RAB32, ZFP91, MXI1, RASL11B, MAP7, MED13, POLD4, CPQ, MGP, FHIT, TSC22D1, SESTD1, GOLIM4, HAGH, IARS2, CTNNAL1, SHPRH, TXNDC15, NFE2L1, MPDZ, ALPK1, ARPC2, EPS8L2, PLTP, ABCG1, KLHL24, IAH1, CCL8, GEM, PRKCI, SOS2, EEF2K, SMAD5, BBS9, PACS1, RNF7, SSC5D, FAM13A, TMEM160, GAPVD1, TULP3, SNX24, KLHL29, RECK, SETBP1, FBXL20, STMN2, TRPM7, MBNL2, B3GALT1, ACKR4, SDF4, PCOLCE2, DIP2C, NAALADL2, MGLL, SLC35F1, AGPAT4, TSC22D2, NTM, SPPL2A, COL5A1, CALD1, DST, FLNA, COL23A1, AOX1, FOXO1, ITFG2, LIMS2, SNX14, MRC2, ACSS3, RORA, SPTBN1, PLS3, EPHA3, IL10RB, ELN, TNRC18, PRDM2, EDNRA, EIF4G2, ARHGAP6, MYO16, TMEM245, KLF2, ROCK1, CLU, TFPI, SBNO1, CAST, AGMO, PAIP1, POFUT4, NDUFS1, CLDN11, MBP, ATRN, SELENOP, ATL3, OPTN, APBB1IP, SYBU, CSGALNACT1, DIXDC1, CTTNBP2, TUBB4B, ACADVL, KIF26B, STIM1, FN1, RXFP1, PPIC, ATP11A, LARP1, KRAS, UVRAG, ADD3, PCDH7, ASXL2, MYO1E, EEA1, PRKG1, HMGCS2, GAS1, NDUFAF8, ABHD2, ST3GAL5, TNKS2, PGM1, FTO, SPIRE1, CTSO, MPPED2, FABP5, PLEKHG1, BLVRB, RNF181, ACBD3, GBE1, DPM1, IL33, EMP3, HNRNPAB, RAB21, PBX1, KDM7A, SKAP2, NAAA, KAT2B, CELF2, URI1, FRMD4A, PPFIBP1, HIGD1A, FBXL7, S100A4, FANCC, TLN1, LTBR, SCARB1, TMEM140, GALNT10, RECQL, RDH14, CSRP1, TMED9, ANO6, ITGA9, KPNA6, RPS6KA3, ABHD6, SLIT3, SPECC1L, ZFPM2, CTBP1, SPOP, ARHGAP26, HPSE2, PRKDC, COL1A2, CUX1, USP53, PHACTR1, SYNE1, UBL3, CAVIN3, STK40, MGST1, CTTN, PLCL1, SLC44A1, RHOQ, CTHRC1, AP2B1, SDCBP, POLR2L, ABL1, AGO3, ZCCHC24, NFIX, LGR5, ST6GALNAC5, PLXDC1, HACD4, TMEM176A, ALDH3A2, RTN3, AHR, CAMKK2, ESR1, SLC17A5, IGFBP6, TMEM131, RALGAPA1, PRRC2B, C2, DICER1, AP1M1, VPS50, GNA14, VIT, PLEKHM3, AHCYL2, RPL5, PCSK7, LEPR, PPP2CB, DAAM2, STK32B, MYO1C, SMAD3, PCSK5, SMURF2, FLOT1, ACE, PI16, TNRC6B, PRDM1, HNMT, GK5, GRINA, TECPR2, FAM120A, GLI1, SH3RF3, PDLIM7, ATP8B2, PPP1R12B, ARB2A, VPS13B, RPS7, ARID5B, COPE, ITGAV, FSTL1, HDLBP, AEBP1, POSTN, DCAF6, TNXB, BAZ2B, XIAP, ZBTB44, GNAQ, HECW2, MYLK, LAMB2, ERBIN, PRDM6, LAMP1, PROS1, ARHGAP21, PDGFC, PGD, BIN1, PLAT, GADD45B, ACOT9, EXOC5, TGFBR2, LRRN4CL, ADGRD1, SYNPO2, LDHA, ENTPD1, RAP1B, SGMS2, TRIM8, SPATA13, ANKRD28, DYRK1A, PDGFRB, TBC1D2B, NSMCE2, FOXP2, ACACA, FGF14, CLEC16A, ACYP2, ARHGAP20, PITPNM2, UST, VTI1A, LAMB1, ROBO2, NEGR1, STAG2, LRCH3, PLAC9, MAN1C1, FGFR1, SH3BGRL3, MEF2A, CAPN2, LY6E, METRNL, VTI1B, LRRC17, C2CD5, GUK1, SMOC2, SLC27A4, TNFAIP2, CHRDL1, EYA4, PLEKHM2, SEMA3E, KLF13, PRICKLE2, ADAMTS10, P2RX7, ZYG11B, CYFIP1, CBX3, LASP1, OPCML, ROMO1, ZMIZ2, MYADM, SPG11, CYSTM1, CD248, GRN, MLLT3, RSRP1, CD302, CRYBG3, TNRC6A, COLEC12, SLCO3A1, ADGRG2, AGO4, SSR1, COL3A1, FAM13B, THBS1, CLASP1, DKK3, NPDC1, WASHC5, GNA11, COPZ2, CARMIL1, PDE8A, GAB2, ADAMTS2, IGFBP3, AFF1, SLC38A2, FNDC3A, MN1, DENND4A, ITPR3, PHLDB2, ANK2, SMG6, MPG, SOX5, DIAPH2, CPNE8, EP300, NDFIP1, SMYD3, CLIP4, PPFIA2, ATP13A3, LRP10, SCARA3, EIF4G3, RASSF8, TRIP10, YLPM1, CYBRD1, RALGAPB, C1QTNF1, SLC16A4, NTN4, NRG1, CALU, ADK, USP48, A4GALT, FAM20A, ITGAE, LSP1, THBD, ARHGAP29, ADGRA3, XPNPEP2, CREBRF, JDP2, TLN2, DHRS3, ANXA4, GLIS3, SPARC, C1QTNF7, LONRF1, ATAD2B, UACA, MFAP5, BAIAP2, PKM, MOB1A, CREB5, SNX33, HIVEP2, DOCK1, HSPA12A, PAPPA, MTERF4, CCDC50, KALRN, BMP1, TUSC1, GOPC, DNAJC3, PTP4A2, CERS6, HEG1, CAMKMT, AKT3, MMP2, HEATR5A, GNG11, RNH1, FGD5, CHMP4B, DPP4, HLF, RBPMS, SKI, SMIM14, KANSL1L, MINDY2, GALNT1, MT-ND3, ACTN1, AP3S1, ATP10D, DNAJC10, ELK3, NTRK3, CFB, NQO2, TIMP2, OMD, FKBP8, NRP2, OSTM1, FAM193B, TSPAN11, ST6GAL1, CSNK1G1, AK1, PIBF1, SLC6A6, PPP3CA, INTS6, CLIP2, RCAN2, SERPINE1, SH3D19, MME, BACH2, RBMS3, GULP1, HMCN1, ZMIZ1, SMPDL3A, THRB, CDH13, LRRC32, ASAP2, PAWR, VASN, C1QTNF3, CTSK, ST6GALNAC6, MYO1D, PGRMC2, MAFB, NAA50, PXN, SMCHD1, PLA2R1, THY1, C2CD2, ITGA5, CD200, RAB28, HSPG2, MAML3, HIVEP1, PDXDC1, ANPEP, ARAP1, NEK1, ITGA8, FGL2, PTGIS, USP47, OLFML2B, ZC3H7A, FRMD4B, TMEM117, WNK1, UBR3, ATM, FBXL17, GLDN, FER, GABARAPL1, UBXN6, PCNX2, ITGB5, ADAMTSL3, RNF150, MBNL1, ARHGEF10L, FGF2, PDE3A, HSD3B7, SNCAIP, RGL1, FIGN, CPXM2, MAT2B, DPYSL2, NPTN, PLCB4, ARHGAP1, MYL9, ERGIC1, MRPS10, MYO9A, CD151, LGALS7, ADAM17, PHLDA3, CD276, HDAC4, UPF3A, MTSS1, NHS, GLI3, ELF1, AGAP1, SGCD, WDPCP, DENND5B, ERRFI1, PKDCC, CD70, LEF1, HMCN2, ZHX3, SCEL, MAN1A2, KCTD1, SGIP1, SCP2, SDC3, OSMR, CBR3, VPS4B, SDK1, TRAPPC5, GRSF1, PLCE1, ZHX2, DIAPH1, ARL1, RAMP1, CLCC1, C1RL, CDC42BPA, CD55, SNF8, DBP, FMN1, SLC29A1, SOS1, S100A6, MYO10, NUMBL, DNM1, EPDR1, BRD7, PLEKHA2, WDFY3, ARHGEF3, CLEC3B, RUSC2, AQP1, RAP1A, CACNB4, ATP8B1, VPS54, CD44, STK3, FAM107B, TMEM106B, ATG7, VAPB, TNS1, LRRC15, RABAC1, ZYX, COPS9, PIK3CA, DPP8, RABGAP1L, NUFIP2, SPON1, PROCR, CNN3, SEMA3C, PDE1A, PRKCE, KANK1, TRIOBP, INVS, PDZRN3, ASAP1, RHOA, CAB39L

Column: 12915_2025_2390_MOESM31_ESM.xlsx-Aged_vs_Young-Unnamed_3
Genes (372): RPL13, TM9SF1, TKT, KARS1, FKBP14, MAGOH, HNRNPD, VPS13B, RABEP1, WDR75, EXOSC7, ENPP2, CYP20A1, ID3, SEC24D, S100A4, RARRES2, MTCL2, SLC10A6, ATF4, SSR1, TMSB10, ATL2, ZPR1, CSRNP1, ROR2, ABCC4, PPIB, HEATR5A, FLII, HR, CDR2, CAD, SERPINH1, CORO1C, DUSP1, ATP8B1, IL31RA, PPA1, GRIA4, SLC7A1, DDX1, PTPA, GHR, BMP4, DAPK3, SEC31A, CIB1, SPHK1, PRKG1, PDIA3, RPL23A, RPS23, DDX39B, RPS7, TBCB, OXTR, GIT1, HTRA3, OSR2, GUCA1A, RPL8, USO1, PRKAG2, TMEM258, GMPPA, NXN, RPS6, CXXC5, SND1, ARHGAP20, RPL22, NOL12, ADCY1, USP18, SEC23IP, CRCP, AR, MEF2A, REPS1, HPGD, MAGI3, RPL26, GAS6, FGFR4, CMTM6, CAV1, GDAP2, BMP1, P4HB, IRS1, METTL1, UBA1, TRIM28, LRRC59, UBA52, COPE, POLR3D, EBF1, NRCAM, NPAS2, SEC61B, MICAL1, PTMA, NANS, BTF3, NDUFB1, SNX18, ARHGEF19, JUNB, SCFD1, TGM2, RAD18, TGFBI, SAV1, IGFBP6, NDUFA1, SOCS1, SEC24A, ARID5B, ALAS1, DHDDS, GREM2, UBA5, CREB3L3, GPC4, LUM, PRRX2, TUBA1B, PPRC1, KDELR3, NACA, SHC2, SURF4, RPS18, HAS1, RPS27A, RPS2, TSR1, GREB1L, SYVN1, ST7, GMPPB, CH25H, RPN2, GSPT1, COPB1, STAMBPL1, CD34, SEC61A1, HYOU1, HDGFL2, TXNDC11, FBXW8, ILK, HTT, CERK, RPL5, RPL4, SEC16B, ARHGAP18, GPX3, HDLBP, IBTK, P4HA2, RCN3, IMPDH1, CDYL, TUFM, PRKCE, RAD23A, TIMP3, RPS25, SPAG7, RPL9, ESR1, GPR180, LAMB2, BCAT1, NBAS, EIF4G1, USP5, AFF2, USP16, KIF26A, CLDN10, TBC1D8B, IRX1, KLHDC4, TNN, RNPS1, MPND, HSPA5, ARHGDIA, GSE1, RPL6, SEC61G, MAP2K2, COL16A1, TNS2, HEXB, CKB, RPL31, SEC23A, IPO4, PIEZO1, STT3A, TMEM109, FYRD1, CCT7, KHDRBS3, LTBP4, LOXL2, MRPS28, DDHD1, DDAH1, RPL7, ADAMTS1, SRRT, GEM, CDH18, IL17RA, TRIOBP, REXO2, KIF26B, ADGRD1, SLC39A7, PSMB10, SERP1, OSTC, OST4, RPL37, RPL29, PLEKHA5, RASD1, TMEM45A, ADAMTS2, TARS1, STMN1, PDIA5, CRABP1, CORO2B, COL3A1, RPL12, UAP1, RPL36A, XBP1, SRM, RACK1, MAGT1, MAP3K6, LPIN3, COPA, JUND, MORF4L2, LNX2, SSR3, PSME2, CLEC2D, S100A16, RPL14, FLRT1, PSMB5, MAST2, SLC17A9, SEC23B, PPP1R14A, PAG1, TMEM184B, SNX24, PGM3, ARHGAP42, CDH13, SRGAP1, TESK1, NDRG4, TMEM248, CS, RPL35A, LIMK1, RPL15, RPL10, CIRBP, TOMM40, CD248, MTHFD2, RPS4X, HOXA9, ADAM23, PREX1, PALLD, SLCO2A1, SNX1, IL16, PRRC1, FOSL2, IL1R2, DDOST, EDNRA, KRTCAP2, RPL10A, ROMO1, RPN1, RPL30, IER2, FKBP2, TRABD2B, UBE2M, RPS24, YIF1B, ADRA1A, PCBP1, RPS14, RGS2, STMN2, GTF2F1, SLC27A6, NDN, CYCS, PIK3R6, LBP, MAGED1, CACNA2D3, SH3RF1, ATF5, WSB1, VARS1, RPS15A, PLPP3, HNRNPH1, PRKCB, RPL34, PLPP1, SRA1, ICAM1, RPS3, CTBP1, RABGGTB, ST3GAL1, AFF3, RPL3, COPG1, PLOD3, TMEM63A, EIF4A3, SART1, PSMB6, STXBP6, ANGPTL4, FKBP10, APBA3, EIF4E, SPRY2, CARHSP1, PTBP1, SRPRB, RPS26, COPB2, PUF60, PSMC5, UBC, MANF, OSTF1, HNRNPDL, SEC13, KDELR2, SNRPD1, RPS13, BTG2, CDH4, SLC2A10, RPL32
